Paper: PMC10187275 (part 1 of 3)
Source: Rummagene, which extracts columns of genes from supplementary tables. Genes are given as human symbols even where the study used another organism, and not in the table's order.

Column: media-1.xlsx-Table_2_DMSO_800_vs_200_DEG-ext_gene
Genes (6): BAG6, DDX39B, FASN, PRPF8, RGPD6, CDKN1A

Column: media-1.xlsx-Table_3_Mps1i_DEG-ens_gene
Genes (2153): NSMCE4A, ZNF384, PPP6R3, MAGED4B, BUB3, PXK, NFKBIA, EGR1, RPS18, COX20, LRRC58, CLBA1, BCL3, LMBR1, RCC2, MBD4, DENND1A, MMUT, POLR2J, RAI1, CALCOCO1, THBS1, WDR47, UBR4, ZMYND19, EIF1AX, CD46, SBNO1, NLRC5, SDC2, AVL9, TOMM5, SRXN1, KLF7, MFSD2A, TBC1D8, NCOR2, NUP58, DCLRE1B, TGFBI, GET4, STX3, RPL39, RPS15, BBIP1, RRM2B, PSMC6, MMP19, EXT1, CDCA2, AIMP2, SPCS1, FGD4, EHD3, TMEM60, MEAK7, PLK3, KIAA1217, HDAC5, WDR89, RTL10, FNDC4, HAT1, IL1B, AHCTF1, LGALS3BP, RAVER1, CCT6A, MAFF, FAP, C11orf98, PLPP4, OS9, TEX30, CYCS, CFH, ZC3H12A, CLCN6, PTRH2, RHBDD2, CDC25C, PPP2R5C, SH3RF2, LZTFL1, H2BC11, KIF22, SARS1, PDIA4, EPS8L2, BTG2, SACK1D, BIN3, SPDL1, PIGW, AP5Z1, SCN8A, MCM10, TRA2B, ZNF827, LSM6, TPT1, RWDD4, TRAF2, PBXIP1, PLCXD2, TMBIM6, MAOA, FAM120A, SPIN4, NCAPG2, TRIR, CRYAB, HEATR1, TMCC3, APMAP, TPCN1, INHBA, THBS3, MFSD11, EMC3, TBC1D15, TP53BP2, MITF, NBEAL1, MRPL52, SF1, ANXA1, RPL35, ARHGAP11A, RPLP0, SH3RF1, FAM156A, KIF2A, SEC14L1, NFAT5, ANKZF1, NAP1L1, RBMS3, DCTPP1, EXOC8, RIOK3, DIMT1, POC1A, NPM3, SF3B1, PPIP5K2, TRIB3, NFIL3, HIPK1, RPL3, BCLAF3, NAPA, CHCHD1, VIM, GALNT16, RPS16, LGMN, SLFN12, PINK1, RASA1, ASNS, HAUS1, CAPZA1, PAICS, FAM32A, RGL1, IRF1, SLC12A4, MMP2, CLPB, STARD13, CDV3, HSPA9, KLHL24, ATP5MC2, FANCD2, COMMD6, MBD5, LAMTOR4, CLN8, SRSF10, MTFR1L, SGSH, GLRX5, GDI2, MATN2, PSMC2, ARHGAP17, TOM1, IRF9, EEF1E1, IDE, SNRPD2, BCL2L13, DBF4B, TCF3, NFYA, CHAC2, ZNF18, COMMD3, SERPINE2, SLFN5, SMARCA4, B4GALNT1, BANF1, C1orf198, PEPD, IDS, RAB5IF, ZNF408, RECQL5, EPHA5, HINFP, OSBPL10, USP12, MAP1B, ITGB5, ZNF14, PSMB2, SLC9A1, MCL1, VASN, TSC1, RRP1B, SMOX, USP15, CALCOCO2, MIA2, PLP2, CALM1, SLC25A10, OSBPL3, ARF4, GEMIN4, KIFC1, PRDM8, ATP5MC1, TRIM16, SCARF2, BICD1, HSPB8, FOXM1, ARPC4, AOX1, BLTP3B, PIGT, DKK3, IER2, SUGCT, GPRASP2, KNL1, MBD1, EPB41L3, NAA15, TGFB2, HDAC2, PPHLN1, RPS6, TUBG1, MCM6, HKDC1, RBBP4, SFPQ, KLHL8, SLC4A8, LRATD2, UPP1, ATF7IP, SP1, SNRNP40, HMBS, CTIF, RSRC2, TSC2, PPRC1, CDCA7, IKZF5, C19orf53, ERCC3, CENPL, TSC22D1, ATG10, GRB10, RPS20, UQCC2, TPX2, PLEKHM2, ARF6, SCYL1, YPEL3, HAUS6, HDAC9, CPE, CBX3, SASS6, PDXP, HS3ST3A1, TAX1BP1, RNASEH1, PLXNA4, BRAT1, STARD10, MACO1, VCP, KIAA0586, RAD54B, PPP6C, SIN3B, ORC6, PHPT1, GCC2, RPS3, SNRPF, PSIP1, SPRYD3, HADHB, RWDD2A, PLXNB1, ZNF276, PNMA2, ITPKC, CENPN, WNT5B, CLCN7, AMPD2, NEK6, PRPF19, HMGN3, KIF18A, CAMK1G, TNPO2, SLC25A24, FBXO32, HELLS, TMEM59, UGDH, LSM5, ATP6AP2, THSD1, ZFYVE1, HGS, BLOC1S2, HLA-B, DTL, TOR1AIP1, PRKAB1, BUD13, LRP10, TAGLN, BOLA3, AREG, GGCT, SAR1B, NCAPG, LYPD6, ZHX3, BRD10, VSIR, CSF1, FKBP9, LMAN2, DST, UBC, ARRDC3, PEA15, LMBRD2, FBXO45, BORCS6, RPN2, ABHD10, FAM168B, BHLHE41, HECW2, UBE2D2, MKRN1, CDH10, NDUFB1, VMP1, MORC4, ANKH, DYNC2I1, FN3KRP, SRSF7, NOP56, ZNF160, PCDH7, KLHL2, VMA21, VOPP1, C1orf226, EFL1, NADSYN1, PUDP, STAT2, TXNL1, GNAI1, PCBP2, RPL22L1, SNX29, LYAR, MCM7, NTHL1, MYH10, NOC4L, MAVS, YPEL5, ARVCF, ALYREF, COIL, VRK1, SP110, PLA2G4A, NFKBIE, NDUFA7, LCORL, NCOA5, PAK1IP1, FOXE1, GNS, ZCRB1, SELENOT, RPS5, HNRNPM, DMRTA1, ACOT9, SCML2, SPAG1, LPCAT1, INIP, RFWD3, REEP4, CDKN2AIP, AKAP17A, TRIO, CREBRF, C4orf46, ZMAT3, WASF2, ABHD11, PDCD7, JAZF1, NBAS, KPNA1, SYBU, TRIM28, IRAK2, BCL6, YIPF2, DLGAP5, CHD7, SEPHS1, LIX1L, ATAD2, LCOR, NNMT, TSSC4, MCTS1, DBF4, LIPA, PGD, METTL21A, RPS8, HHIP, RFLNB, SAP130, DIXDC1, ERH, ATP10D, DEF8, GPSM2, TCTA, EEF1AKMT1, INCENP, E2F3, TMC7, SLC30A6, TERF2IP, DAP3, SKIC3, PKP2, PILRB, RPSA, CCDC85C, USP38, UHRF1, CLIP4, LGALS8, TRAF4, ZNF280D, IFI16, WDFY2, PIK3IP1, EPRS1, PRKAB2, NHLRC2, PHTF1, HNRNPA1, SLC6A8, TPM2, TXNRD1, AP1AR, AHI1, IGF1R, PGAP6, KCNQ5, RHOQ, PTPN22, RBL1, DPM1, CDC7, ITGA10, BIRC5, NUDCD2, TMEM14A, BMP1, CKAP2, FUT8, ZER1, YES1, TCP11L1, ITM2B, GPNMB, RPS14, CPEB2, CKAP2L, ADRB2, HNRNPUL1, VANGL1, PRRC2C, SDHAF4, CYB5R1, MAP2K3, BLM, GTF3C2, RBM4, NAXD, PKIA, WDR62, C11orf24, PER1, TMSB10, SERINC1, PRMT6, PTBP1, TMEM35B, LIMK2, ATP6V0D1, NASP, LSM8, FADS3, ULBP2, SRGAP2B, KLHL4, PGS1, ITSN1, MAN2B1, CAT, PPIA, KIF18B, NPLOC4, FDXR, HNRNPH1, DDX24, CCDC77, RPS10, TM9SF4, SESN1, TMEM181, NOS1AP, SLC35A2, RPL23, TRIB1, PSMD13, UBE2S, CEMIP, SLIRP, PPARA, PEMT, BRIP1, ADM, UBAP2, TAF1C, SUB1, PHC3, ATP6V1B2, NUP155, HMGXB4, CDC42EP1, PKN2, PDCD4, RPL36A, STIP1, TCHP, RHOG, GPC1, SLC19A1, RPS26, PAQR8, CARHSP1, ZNF134, RPL30, KPNA3, RPGRIP1L, COX8A, CCNG2, LSM3, TCEA3, ASPM, MTREX, TIMM10, ALDH2, SPIN1, ADAMTS1, BHLHE40, C5orf15, TCEAL1, AVPI1, PTTG1, ODF2, NMU, SLC26A2, HMG20A, COPS9, ANKLE2, SP100, CRY1, BNIP3L, ANKS6, USP47, NUP62, ERCC6L, DNASE2, DDIT4, LRPAP1, FRMD6, ATXN1, CSTF2T, LEPROT, CEP85L, RELL2, STK36, HMGN2, KNSTRN, TEDC2, NIP7, LMNB2, LASP1, AKT2, AMIGO2, UBA6, NOC3L, SENP5, TMEM167B, NCAPD2, CLIP1, SFR1, CSGALNACT2, EIF4B, IPO8, SSX2IP, RNF26, SMARCB1, RPL14, MAZ, ASB13, ASB1, LRRC41, COPG1, RPL22, GRN, INTS11, USP13, LTN1, NT5C, GPBP1L1, MRPL33, SSNA1, PLK2, STRIP1, SGK1, CHIC2, RDH10, CDKN3, NPM1, WBP2, CBLB, HSPA4L, NUF2, UCHL5, FAS, GLB1, CIT, AGO1, CASP2, HSPA8, MXI1, HASPIN, CEP70, AJUBA, NBPF19, FZR1, WEE1, PTAR1, CCPG1, TIMP3, LGALS1, ATP13A1, NIPAL3, AFF3, ACSL1, TNFRSF10B, DAB2, DIAPH3, RIF1, GDPD5, MROH1, EXOSC6, NCBP2AS2, HMCES, RBMX, KPNA2, SPHK1, CNN3, ACTR8, SGO1, ZFAND2A, ATG13, PALMD, FIRRM, TOB1, MRTFA, CCT2, HAUS4, KLHL21, ITCH, ANAPC11, BAMBI, CES2, TNIP1, RICTOR, NFKBIZ, ARGLU1, ACTL6A, SNRPN, PMAIP1, AGFG1, RPF2, BRCA1, BSDC1, RNF4, CAPN2, KDSR, GPX3, VLDLR, SEC61B, RBIS, MND1, ABCD4, TARDBP, ALMS1, CDC42SE2, RPS27, PRC1, PAFAH1B1, H2BC12, TMEM45A, OSBPL2, RPS4X, HBP1, PAGR1, RNF10, AZIN1, PLOD1, NR1H2, AEN, SET, SMC4, MSH6, BECN1, STX12, NAV2, FRMD8, WHRN, RAD21, AURKB, LDLR, EXOSC3, IPO7, PGP, BOD1L1, PKM, FBXO22, KHSRP, EDA2R, SVIP, KLHL15, IMPA2, TPRKB, OTUD5, CDH13, TBL1XR1, PEG10, PPAT, SGCB, DNAJB9, QKI, DSCC1, RPL41, RNASEH2A, PCCA, PNRC2, SLF1, MAPRE2, HOOK2, NGRN, HLA-C, KIF23, CDC25B, ACTG1, MAMDC2, NUTF2, CGGBP1, NRDC, NUCLEOLIN, TUBA1C, GUCD1, GTF2A2, OIP5, SKA2, RPS12, CAMK2D, DNAJC9, RB1, ZNF23, CSNK1E, FBL, PI4K2A, RANGAP1, ATP5MC3, UNC45A, FUCA1, PVR, BUB1B, TMED8, PPP1CB, CDC45, EEF1AKMT2, SUZ12, RNF145, NME1, RAB22A, MEPCE, ZSCAN29, WDR45, UHMK1, C1QBP, CALD1, CCN1, ENOX2, SAPCD2, IFIT3, STK17A, VKORC1L1, DKK1, MTA2, UAP1, TRUB2, ICMT, MYO1E, SLC25A44, CTSD, LRRC8E, RHNO1, GPR176, NSFL1C, PPARD, NUSAP1, DNA2, KDM1A, EXOC7, VAMP2, BRI3, UCHL1, ASCC3, CCDC51, LURAP1L, ANP32E, LARP4B, ZGPAT, AFF4, FILIP1L, MARCKS, MYADM, PLEC, ACOT2, BTF3, PTGR1, PLPPR2, TM2D3, SLC37A3, RHOBTB1, CDK19, RUNX1, ARHGAP19, BRI3BP, RPL15, WDFY1, PRR11, MASTL, UBAP1, DUSP6, KICS2, PIGF, CEP55, CHMP1B, HSPD1, RSU1, ALDH4A1, CREBL2, DMXL1, GINS1, SLBP, CAVIN1, POLE2, NADK, CTPS2, GABARAPL1, CNIH4, SLC16A4, ABTB2, ZNF7, FHL2, AOPEP, BBS4, PPP1R15A, F3, WIPI1, CDKN2D, GPAM, ARMC8, ISOC2, DCAF5, DDB2, MKLN1, CLK1, EGLN2, PARP3, HDGFL2, ZBTB4, ZNF329, SLC17A5, CDK2, DUSP1, GHITM, CHPF2, DDIT3, PCLAF, TOMM7, CTC1, TGFA, CNST, SNRPC, LANCL1, PRPF38A, UTP18, MKRN2, KIF11, MAP3K7CL, OPN3, DHCR7, CLIC4, ARHGEF3, AKR1B1, TOE1, NR2C2AP, GJC1, MSMO1, ANGPT1, MRPL12, NEK8, SRP9, PLEKHJ1, MAGI1, TPST2, ME1, SNRPB, DEK, MARK3, SYNC, ZNF226, XRCC2, ANXA5, MARS1, KLHL27, OGA, TUBA4A, TLE1, FUCA2, MED17, PSAP, COG4, MXD4, MYC, OBI1, PBK, GMPS, KIF14, CYFIP2, GEMIN5, NFKB2, CDK1, SAV1, NOLC1, ABHD4, H2AZ2, SQOR, POM121, TPP1, RARS2, C2CD5, ACVR1, UMPS, FMC1-LUC7L2, PLS3, MTCH1, NOL3, RB1CC1, SIRT7, NOP10, ST3GAL3, ZNF367, CCDC174, RPL27A, SPSB3, UQCRFS1, GSN, SIVA1, NAV1, PLCL2, HSPA12A, MAD2L1, S100A6, SRSF6, GCLC, PISD, CSE1L, KPNB1, TLCD4, SEC31A, HJURP, NUCB1, TRIP6, NOP16, ABCF3, HGH1, ORC5, RPL5, ARID5B, LDHA, SYT11, CDC27, TCF7L2, SYNE1, ABCB9, PLEKHM3, ADAMTSL1, DKC1, THOC5, TSPAN5, ZFP36L1, ERCC1, YLPM1, HMMR, NRG1, TP53I3, TRMT2B, ADIPOR1, ENG, SPOCD1, MOSPD1, MCMBP, DYNLL1, WASHC2A, CCNL2, RPL38, KIAA1191, PRCC, GAR1, PROS1, TASOR, GLRX, HSPA5, MTCH2, CBX6, USP40, TMEM135, CMC1, PSMD11, CEP97, KHDRBS1, CENPM, FBXL5, PI4KB, FAM110A, SNAP23, RIPK2, AGAP1, MAP1LC3B2, TUBB, CPA4, CPED1, ENTPD4, TRAF1, EIF4E, NUP35, CDC25A, MAP1LC3B, NAA20, FTL, QRICH1, RALBP1, RNF139, JUP, SCHIP1, RAB33B, PSMG1, DBR1, CDCA8, DROSHA, CRELD1, OPTN, PPP1R14B, SMIM15, RIGI, CCDC93, XBP1, SLC27A1, RGS3, CCT5, CDCA3, SMARCE1, SRRT, DR1, WDR82, CPZ, RCAN1, ARHGAP24, GPAA1, TNRC6C, TUBB3, EXOC6, HPS4, SRSF1, MT1X, CDC42EP3, PA2G4, SND1, PRIM1, JPT1, DDX27, PLCB3, PDRG1, CENPK, RFT1, GBA2, TIPE1, MAGED2, GTF2B, PRIM2, PSTPIP2, DGKA, CDKN2B, DCAF7, CYBRD1, TMEM218, GTSE1, PARPBP, BFAR, STIM1, PIP4P1, STAC, NRAS, POGK, SMAGP, DDX21, DDX39B, PCDH10, AHCYL2, GINS3, PI4K2B, PCIF1, ATP11B, CHPF, RBM12, TMEM71, DPH1, SLC9A5, PMP22, EIF4EBP2, HDGF, INPP4B, KDM4B, LPIN1, GSTM2, GSDME, RBM10, MTMR6, RPL21, RPUSD3, THAP4, PNPLA6, NOM1, SERTAD2, KIF15, COX6B1, MEGF9, PDGFC, CASK, DEPDC1, INTS10, PINLYP, IFNGR1, SLU7, CLDN1, GTF2I, UBLCP1, TRPC4, DNAJB4, HNRNPF, TOR4A, SERPINB7, RNASEK, ESYT2, FST, NFYB, HNRNPDL, SNAP47, RAD51, RPS21, ABHD5, PPIF, CCDC50, TAF5L, HERPUD1, FANCB, RPL39L, HNRNPA3, ADD2, GARS1, RAB8A, URB2, SRSF11, EIF3A, CCNB1, CIP2A, KDELR2, UBE2C, SLC35B4, RPL37A, BAG2, DHX32, TMEM69, BRF2, RPL32, RCHY1, ZNF274, JUND, USP4, DEPDC1B, NUP93, MAP3K5, FANCE, USP20, DSP, XPO1, RHOF, RACGAP1, BUB1, MAP1A, JPT2, FBXL6, THBD, SLC7A11, SLC43A1, ZNF667, TTLL7, RPL31, PRUNE2, SAT1, FAM111A, GMNN, PLIN2, HPS5, PAK4, XPC, MAGED1, CHD2, COG1, C1orf74, CYRIA, PPP1R3C, CDAN1, KRAS, RPA3, ZFYVE21, WDR3, HEXA, MDM2, ZFYVE27, IMPDH2, DCUN1D2, SCLT1, EXOSC2, RNF185, PAFAH1B3, HNRNPUL2, ACO2, SKP2, USP22, RRM2, LMBR1L, SDCBP2, LIN7C, PIGQ, SEC22B, GFRA1, EEIG2, ACTA2, CHURC1, ZNF146, SMS, NDC80, MCAM, CAPRIN1, LSM12, BDNF, MTPN, CREB5, MR1, IGF2BP2, IMP3, MECP2, SHMT2, PALLD, TICRR, UQCC1, STIL, SGO2, DUSP22, NBR1, PTP4A1, OCRL, TGM2, IRS1, PSMD14, COX5A, CCDC136, BTBD3, TMEM209, METTL13, RABGEF1, TANGO2, NOC2L, SDC4, CASP4, SERBP1, PTPN4, CENPA, EPHA4, NDUFB4, PDIA3, PWWP3A, NDUFB5, RNPC3, ZNF804A, GBP1, RPL10, RPL36AL, CYB5R3, SYPL1, SHCBP1, C3orf52, TENT5A, CDT1, DUSP14, RBBP6, SEC23B, CETN3, SBF1, PLK1, KDM5A, CCNF, LPAR1, FAM24B, SRSF3, STIM2, TACC3, SHMT1, NUAK2, TMPO, NMT1, CXCL8, ANKRD50, PUS7, KIF20A, SNRPE, RPS13, HPS1, KIZ, ARID5A, RPL28, CTSK, COQ2, LRBA, KNTC1, PTX3, NUDT3, RPS29, PKMYT1, DARS2, VAMP1, RPL12, SPATA18, TFIP11, GLRX2, TSPYL2, PXMP4, PDGFRB, TRMT112, TADA2A, WWP1, H4C3, MAP3K4, BAZ2B, TPBG, PTMA, CREB3, COTL1, ARPC5, NUP37, PLAU, PLEKHA2, PSMB7, BCL2L1, ABI2, HCFC1, ARL6IP1, BAG4, TMEM150A, PTPRJ, GNG5, MAP3K12, CTSB, TUBB4B, CIAO3, PAXX, TWF1, BIRC2, ATP5MK, FBXO17, H2AX, ID2, CUL7, KLHL11, SAMHD1, NEMP1, SELPLG, WWTR1, HYLS1, CNOT1, DCLRE1A, PPM1K, NLRP1, CNOT6, RASA4B, DENND2B, FTH1, BTBD10, DUT, MCM3, AMD1, ZBTB43, RUVBL2, COX17, STMP1, UBE2N, RUMY3, WDFY3, COMT, CPNE3, CRY2, CDKN1A, IGFBP7, STOM, KRT10, DRAM1, SS18, GALNT13, RPS11, SH3TC2, MAPRE3, LAMB2, TRAPPC4, EIF5A, COL13A1, TPST1, OPHN1, ANP32B, TNFRSF12A, ANLN, MZT1, CHRNB1, MANEAL, CCN2, CHUK, PDE4DIP, TPD52L1, AP2M1, WAC, COMMD4, MAFG, ZNF714, TCAF1, MKI67, KLHDC2, RSBN1L, PSMD2, RPS6KA1, HNRNPA2B1, PARP1, TNPO3, SUGP2, TRAF3IP2, RPL27, RCOR1, DAZAP1, DTYMK, ATOSA, HNRNPD, PTMS, OAF, PGPEP1, SNRPG, TOMM6, NDE1, IPO11, HMGB3, ARHGAP5, SNRPD1, FGF2, LSM2, PIN4, MRPL11, ALDOA, ARL6IP6, LIF, SEC61G, RPL18A, PCK2, TIMM9, RPL11, FOSL1, CCNE1, PPP1R35, KIF5B, LOC128706666, INPP5K, MYL9, ZKSCAN1, APLP1, CHAC1, ANKRA2, LRRC14, RPS24, ZNF317, RETREG1, CSDE1, C6orf141, IFRD1, VEGFA, DAPK3, TRIM21, MAPK14, CEP44, DYNC2H1, SNTB2, ATP6V1E1, MTA3, TMEM250, GADD45B, POLR2D, PPIL1, PSAT1, LDLRAD3, STX2, AP3S2, ANGPTL4, CHEK2, TRA2A, BAX, SNRPA, FUS, BORA, MCM4, URB1, NEK2, NTAQ1, ILF3, STX1A, PHF6, UBE2Q1, MYO9A, SUMO2, KMT2D, PCLO, OSGIN1, TMBIM4, GRIPAP1, CTSA, TBC1D17, SPP1, SERPINB1, COPB1, BARD1, HADHA, RFC4, TESMIN, CNTNAP3, SINHCAF, OSER1, LZTS2, NFATC4, RPL24, CKS1B, SERPINE1, ZNF613, RPE, RPL10A, RARB, CENPU, SLC4A1AP, CTPS1, TNFRSF10A, BSG, RANBP1, RPS28, THAP5, CEP78, GLG1, IFT81, DPYSL2, POLR1G, SPAG5, PDCD5, SERPINB2, CENPH, P4HA2, TRIM8, RBM39, TMEM185B, RAN, RPA2, FBXO5, MBOAT2, RPL23A, RFC3, MAN1B1, RSRP1, RBM28, IFIT2, MRPS16, F2RL2, CENPW, RND3, NF1, RPS23, SRRM1, ZNF350, MYBL1, KBTBD2, TXNIP, PRIMPOL, NDEL1, VPS39, LIMA1, TSC22D3, C18orf54, PLCB4, EMC9, FADS1, TFPI, KIF2C, PUS1, ARL4C, CENPE, TSKU, STX6, IVNS1ABP, ATP6AP1, CASP8, KPNA6, ATP6V1H, G2E3, ZC3H7A, CCDC150, PHLDB2, NINJ1, EBPL, WFS1, CITED2, ITM2C, EEF1B2, ACADVL, DCK, RRAGB, IMMP1L, NR4A1, TMBIM1, PGAM5, CENPF, CDC42EP4, ITGA2, PCDH1, RPL36, H2AZ1, GCSH, PGM3, NRF1, KATNB1, TTN, KDM3A, RPL9, RELB, DNMT1, NDC1, RPL13A, MTERF3, ZRANB1, DYNLT2B, SS18L2, RPL34, EXOSC9, ITGA5, MAST4, HNRNPL, UBL5, XPR1, ZNF79, SF3B6, ESPL1, MALSU1, SLC35G2, CCDC85B, IP6K2, ECT2, NEIL3, CEBPB, PHLDA3, ATL3, SEMA3B, TOP2A, CKS2, BCAP31, TIMM13, ATF3, NCAPH, UBE2H, PAM, CBX1, VAC14, RUMY4, GOLGA5, RNF5, ERLIN1, TBC1D23, TNFAIP1, C2orf69, COQ8A, RCC1, SQSTM1, HMGN1, CCNA2, UQCRQ, NCBP1, ALDH3A2, KIF20B, EMG1, RTKN2, POR, LARP1, PPM1D, LMNB1, STK38, FLYWCH1, YIPF5, ZFAND5, MED21, DLC1, MICU1, MYO5A, TRIM24, ZNF227, LBR, UBA7, RMC1, PMS1, DDR2, NLGN1, POLR3G, SLC4A3, TMEM258, JUNB, THSD8, RNF114, SSBP1, TMEM107, P3H2, AZI2, SFT2D2, NGF, MBNL2, TM7SF3, NFIC, HNRNPAB, FN1, CCNL1, CCDC18, S100A10, MCM2, CTH, KRTCAP2, HPF1, RPLP2, UBE2K, CLOCK, PAQR4, RNF13, UQCR10, ADNP2, TRIM5, TM4SF1, CHAF1A, NUPR1, CLTB, CKLF, NAT10, SENP2, CLU, RAB7A, TNFRSF10D, POLD1, RUSF1, ZMYM1, NABP1, DMPK, ZNF207, MVP, DAP, CNTNAP3B, RBPJ, GCKR, TOMM20, RAB30, NPR3, GSK3B, CENPI, RAB1A, TMEM192, TXLNG, ELOVL5, ZC3HAV1, SMARCAD1, LRR1, CORO1B, SYTL3, MOB3C, C9orf40, ASAH1, LAPTM4B, SIRT2, PLCD3, COA4, TMEM126B, NEDD9, PNRC1, ADSL, NIPA1, NUP50, SLTM, MAPKAPK3, KMT5A, TTK, GLIS1, HMG20B, UBE2T, TACC1, SPC24, GLRB, PCSK7, TMEM47, GTF2H5, FRAT2, GINS2, NRIP1, NUCKS1, MCM5, MACF1, RHBDF1, CASP6, GNPNAT1, PAX6, CNTRL, TNC, GON4L, ASF1B, CIRBP, IQGAP3, ABL1, NOMO1, MEST, RPL17, CANT1, HIP1R, GNG12, GEMIN2, DDB1, SRPX2, CBFB, RPS9, NDFIP2, GK, SNCA, C1orf174, CDKN2C, DUSP5, PPP1CC, TOP1, PTGES3, HP1BP3, GALNT1, EMP2, SLC37A4, POLR1D, RPS6KC1, R3HDM4, BRAP, MLLT11, SRSF2, IDH1, CCNDBP1, FAM20C, TNFSF9, NSD2, TGFBR2, PTGFR, QSOX1, LSM7, MT1E, RUMY1, SIM2, PIF1, PLAUR, DDIAS, CTNNB1, CENPB, TRIM22, ANP32A, TES, TMA16, RPS3A, EAPP, ATL2, SPARC, E2F2, YBX3, APOLD1, DDX47, MRPL49, DNAJB1, SLC25A13, MANEA, NT5DC1, UBL3, TFDP1, TYMS, TET2, RIOX1, MIER3, PNPLA8, SBDS, RPS27A, HNRNPU, PAPSS2, PHF19, AKAP8L, PLK4, SREBF1, INTS2, SLC3A2, CFLAR, LBH, PLXNB2, ENY2, CSRNP1, COL7A1, B4GALT5, C9orf72, ST3GAL1, H3-3A, RPL19, ACYP1, UST, MSH3, CDC20, POPDC3, MYO6, PLXNA1, WIPI2, MXD3, FARSB, TBL1X, CRIP2, PTPRR, CDCA4, CDC50A, TP53INP1, DCAKD, H2AC6, CBS, HSP90AA1, ZNF28, RPL18, SRPK1, FANCL, ABCA7, RPS25, LAMC2, CANX, GLA, SLC1A5, NEXN, SLC2A3, ZNF287, AUNIP, RAF1, ITPRID2, PDIA6, WARS1, EXT2, DYRK1B, IAH1, LMO7, PSMD3, KIAA0930, SAMD4A, PIGG, RPLP1, PDCD2, BNIP2, NUP98, RPL6, RPS7, OST4, ISCU, F11R, TMEM50B, IGFBP3, POLR1E, NIFK, AURKA, TMEM94, PPM1G, ZBTB20, PIMREG, RAD51AP1, KIF4A, TRIP13, NUMBL, NIPAL4, TMSB15B, ATIC, DEDD2, BSCL2, ARHGAP1, QSER1, NPIPB12, BCL2L12, FLNB, TNFAIP3, HMOX1, TEF, TLE4, COA6, APPL2, SARAF, MT2A, TROAP, CPS1, MRPL41, CCNB2, FRMD3, HNRNPA0, DHRS3, ZMYM5, SNRPA1, CCNG1, TRIM59, PSRC1, CNOT9, MIEF2, PDSS1, RBX1, PTGR2, UVRAG, TUFT1, GAS2L3, SKA3, NTN4, CDC42EP2, NIF3L1, MSH2, NFE2L2, SESN2, GADD45A, DUSP10, SERPINI1, PROSER1, MAGOH, RPS15A, RUMY2, GOLGA4, THRB, TMED7, CYLD, SPPL2A, GNPTAB, CCDC186, RPL37, DPH5, HSPE1, RPL35A, RPS17, LIMK1, CREB3L2, PHGDH, ABCC10, RPS27L, CCT4, GEN1, P4HB, MRPS17, RPL26, EOLA2
